Paper: PMC8052032
Source: Rummagene, which extracts columns of genes from supplementary tables. Genes are given as human symbols even where the study used another organism, and not in the table's order.

Column: medi-100-e25553.nxml--Gene_name
Caption: STRING database was used to identify the PPI pairs. As revealed in Figure 6A, **1**  The information of top 10 hub genes based on their degree valueCXCL8TNFFPR2CXCL1JUNIL1BPPBPMMP9TLR2FCER1G
Genes (10): CXCL1, CXCL8, FCER1G, FPR2, IL1B, JUN, MMP9, PPBP, TLR2, TNF

Column: medi-100-e25553-s001.docx-0-Gene
Caption: Supplemental Digital Content
Genes (306): ACSL1, ADGRE2, ADGRG3, ADIPOR1, ADM, AIF1, ALDH1A1, ALDH2, AMIGO2, AMPD2, ANXA3, AQP9, ARHGEF40, ARL5B, ARRDC4, B3GALT2, BCL10, BCL2A1, BCL6, BRD3OS, BST1, BTLA, C10orf143, C5AR1, C9orf72, CCL20, CCL4, CCR2, CCR5, CCRL2, CD14, CD163, CD1D, CD300LF, CD33, CD36, CD55, CD83, CD93, CDA, CDKN1A, CEBPB, CEBPD, CFP, CH25H, CHI3L1, CISH, CLEC12A, CLEC1A, CLEC4A, CLEC4D, CLEC4E, CLEC7A, CMTM2, COXFA4L3, CPD, CPVL, CREB5, CRTAM, CSF1R, CSF2RB, CSF3R, CSRNP1, CSTA, CXCL1, CXCL16, CXCL2, CXCL3, CXCL8, CYP4F3, CYRIA, DDIT3, DDX3Y, DENND2D, DMXL2, DNMBP, DOCK4, DOCK5, DUSP1, DUSP4, DUSP6, DYSF, EDN1, EFEMP1, EGR1, EGR3, EIF1AY, ELOVL4, EOMES, EPAS1, EREG, ETS2, FCER1G, FCGR2A, FCGR3B, FCN1, FFAR2, FGL2, FGR, FN1, FOLR3, FOS, FOSB, FOSL2, FPR1, FPR2, FTH1, FURIN, G0S2, GAB2, GABARAPL1, GADD45A, GADD45B, GASK1B, GCA, GCSAM, GEMIN5, GIMAP1, GIMAP4, GIMAP6, GIMAP7, GIMAP8, GIN1, GJA1, GLT1D1, GLUL, GNA15, GPR84, GZMA, GZMB, GZMK, H2BC21, HAL, HAUS3, HBEGF, HCAR3, HCK, HMG20A, ICAM1, IER3, IER5, IFNGR1, IL13RA1, IL1B, IL1R2, IL1RN, IL23R, IRAK3, IRS2, ITLN1, ITPRIP, JDP2, JUN, KCNJ2, KCTD12, KDM5D, KLF10, KLF4, LEO1, LGALS2, LIF, LILRA2, LILRA5, LILRB2, LILRB3, LPCAT2, LRG1, LRRK2, LY96, LYN, LYZ, MAFB, MAFF, MAP3K8, MARCKS, MBOAT2, MCEMP1, MEST, METRNL, MGAM, MGP, MME, MMP9, MNDA, MPEG1, MPP1, MS4A6A, MS4A7, MXD1, NAMPT, NCF2, NFIL3, NFKBIA, NFKBIZ, NLRP3, NOG, NR4A2, NR4A3, NRGN, OGN, P2RY13, PAQR8, PDE4B, PDZD8, PELI1, PFKFB3, PHACTR1, PILRA, PLA2G7, PLAUR, PLBD1, PLEK, PMAIP1, POP5, PPBP, PPIF, PPP1R15A, PRSS35, PTAFR, PTGDR, PTGS2, PTX3, PYGL, QPCT, RAB31, RAB32, RAD54B, RASGEF1B, RBP7, RELT, RGS1, RGS2, RLF, RNASE2, RNF144B, RNF175, RPH3A, RPS4Y1, RTN1, S100A12, S100A8, S100A9, S100P, SAMSN1, SAT1, SCML1, SECTM1, SERPINA1, SERPINB2, SGK1, SHTN1, SIGLEC5, SIRPA, SKIL, SLC11A1, SLC15A3, SLC22A4, SLC2A3, SLC31A2, SLC7A5, SLC7A7, SPARCL1, SRGN, SULF1, SULF2, SYTL3, THBD, THBS1, TIMP2, TIPE2, TLR2, TLR4, TLR8, TM6SF1, TMCC3, TMEM176A, TMEM60, TNF, TNFAIP2, TNFAIP3, TNFAIP6, TP53BP2, TP53INP2, TREM1, TRIB1, TUBB2A, TULP2, TYROBP, USP9Y, UTY, VCAN, VNN1, VNN2, VSIG1, WDFY3, ZEB2, ZFP3, ZFP36, ZFY, ZNF185, ZNF189, ZNF260, ZNF331, ZNF420, ZNF786, ZNF792
